Paper: PMC7418214
Source: Rummagene, which extracts columns of genes from supplementary tables. Genes are given as human symbols even where the study used another organism, and not in the table's order.

Column: v1.xml-Table_1-Gene
Genes (10): ABLIM3, AMIGO1, CNDP2, DAB2, ELOVL2, PABPC1L, POLR1E, RNF39, SYCP2L, VPS53
